Paper: PMC8455578
Gene lists read by software from the paper's tables and supplementary files (Rummagene). Names were converted to human gene symbols, whatever the organism studied; row order is not kept.

Column: 41467_2021_25769_MOESM3_ESM.xlsx-Supplementary_Table_4-Supplementary_Table_4_Antigen_Presentation_Gene_Set; 41467_2021_25769_MOESM3_ESM.xlsx-Supplementary_Table_6-Unnamed_1; 41467_2021_25769_MOESM3_ESM.xlsx-Supplementary_Table_6-Unnamed_3
Caption: (RNA-seq), with matched germline DNA from peripheral blood mononuclear cells. After standard quality control (Methods)**1**  Supplementary Data 1
Genes (22): B2M, CIITA, HLA-A, HLA-B, HLA-C, HLA-DMA, HLA-DMB, HLA-DOA, HLA-DOB, HLA-DPA1, HLA-DPB1, HLA-DQA1, HLA-DQA2, HLA-DQB1, HLA-DQB2, HLA-DRA, HLA-DRB1, HLA-DRB5, HLA-E, NLRC5, TAP1, TAP2

Column: 41467_2021_25769_MOESM3_ESM.xlsx-Supplementary_Table_5-Unnamed_1
Caption: (RNA-seq), with matched germline DNA from peripheral blood mononuclear cells. After standard quality control (Methods)**1**  Supplementary Data 1
Genes (79): B2M, BCAT1, C2, CCR1, CCR2, CCR5, CD1D, CD2, CD247, CD3D, CD3E, CD4, CD40, CD40LG, CD8B, CD96, CIITA, CSK, CTSS, CXCL13, CXCR3, EREG, FASLG, FCGR2B, GPR65, GZMA, GZMB, HCLS1, HDAC9, HLA-A, HLA-B, HLA-C, HLA-DMA, HLA-DMB, HLA-DOA, HLA-DOB, HLA-DPA1, HLA-DPB1, HLA-DQA1, HLA-DQA2, HLA-DQB1, HLA-DQB2, HLA-DRA, HLA-DRB1, HLA-DRB5, HLA-E, IFNG, IGSF6, IL12B, IL12RB1, IL18RAP, IL2RB, IL2RG, IRF8, ITGB2, LCK, LTB, LY86, LYN, NCF4, NCR1, NLRC5, NOS2, PRF1, PRKCB, PSMB10, PTPRC, RPS19, RPS9, SIT1, SPI1, ST8SIA4, TAP1, TAP2, TLR2, TLR3, TRAT1, WAS, ZAP70
